Paper: PMC10912016
Gene lists read by software from the paper's tables and supplementary files (Rummagene). Names were converted to human gene symbols, whatever the organism studied; row order is not kept.

Column: 41375_2023_2134_MOESM2_ESM.docx-0-ABCA10
Genes (39): C2CD2, COX10, COL12A1, BTK, BCAT1, CD274, BTG2, CA8, BCL10, CREBBP, CDKN1B, CCND3, ATM, ADGRL2, CDKN2A, CD58, ARID1B, BCL2, CD19, ARID4B, CARD11, BCL6, CTDP1, C4B_2, ARID1A, CDKN2B, BCL11A, BTG1, CD83, ARID5B, CDC73, B2M, CD70, CD79B, ABCA6, BRAF, CIITA, BCL7A, CD79A

Column: 41375_2023_2134_MOESM2_ESM.docx-0-CUX1
Genes (38): DUSP2, GRB2, FAS, H2AC11, CYLD, HNRNPDL, DNMT3A, DDX46, HLA-C, HLA-A, DDX3X, FOXO3, CXCR4, H2BC21, H1-2, ETS1, FXYD6, H2AC6, QTMAN, FNDC3A, HLA-B, FBXW7, DDX5, ERCC5, ETV6, EBF1, FOXO1, H2BC12, H2AC17, GNA13, H1-5, DTX1, HNRNPD, EZH2, H1-4, DDX10, EP300, H1-3

Column: 41375_2023_2134_MOESM2_ESM.docx-0-HVCN1
Genes (34): IFI44, MCL1, IL10RA, MEF2B, ITPKB, KLHL2, MAP2K1, NLRP8, NCOR1, IRF8, IGLL5, LTB, KLF2, ID3, MYD88, NFKBIE, NAV1, MIB2, MALT1, IRF4, KMT2D, NFATC1, MLLT3, MTOR, NFKBIA, ILF3, IBTK, NCKIPSD, KRAS, KLHL14, MYC, LPP, MPEG1, KLHL6

Column: 41375_2023_2134_MOESM2_ESM.docx-0-NRAS
Genes (38): RRAGC, PRDM15, PERP, SOX5, P2RY8, POU2AF1, SLA, SUMO2, PAX5, PAPOLG, PIM1, PPM1D, QTRT1, REL, RCOR1, PTPN6, SOCS1, RELB, OSBPL10, SYK, PIM2, PRKCB, SMARCA4, PTEN, SPIB, PDCD1LG2, PLCG2, SGK1, POU2F2, PIK3CD, S1PR2, STAT6, SPEN, STAT3, RB1, PRDM1, SF3B1, RHOA

Column: 41375_2023_2134_MOESM2_ESM.docx-0-TBL1XR1
Genes (30): TOX, ZNF292, TCF3, ZC3H12A, TLR2, ZFP36L1, ZNF106, UBE2A, ZEB2, TNFRSF14, TNFSF13B, TRAF3, ZDHHC18, TP53, TNFAIP3, TRRAP, CDC50A, TMSB4X, CCN4, ZFHX3, TET2, XPO1, WEE1, TFPT, ZFAND5, ZNF423, TCF4, TFEB, TNFSF14, ZNF296
